Paper: PMC9759450
Gene lists read by software from the paper's tables and supplementary files (Rummagene). Names were converted to human gene symbols, whatever the organism studied; row order is not kept.

Column: 12985_2022_1951_MOESM9_ESM.csv--node1
Caption: E, M, N, S SARS-CoV-2 protein and human proteins (Fig. 11) (See Additional file **9**)  Additional file 9: PPI network between structural proteins of SARS-CoV-2 and the human proteins
Genes (40): TUBGCP3 SNIP1 MOV10 RBM28 PMPCB AASS REEP5 ETFA CWC27 PITRM1 TUBGCP2 ZC3H18 ACADM RPL36 ZDHHC5 ATP6V1A GOLGA7 BRD4 G3BP1 STOM BRD2 TSLIG3A RTN4 UPF1 SLC25A21 PMPCA YIF1A G3BP2 LARP1 PABPC1 SLC30A7 DDX21 CSNK2A2 SLC30A9 REEP6 CSNK2B AKAP8L PABPC4 RRP9 ATP1B1

Column: 12985_2022_1951_MOESM9_ESM.csv--node2
Caption: E, M, N, S SARS-CoV-2 protein and human proteins (Fig. 11) (See Additional file **9**)  Additional file 9: PPI network between structural proteins of SARS-CoV-2 and the human proteins
Genes (53): CSNK2B ATP6V1A TSLIG3A SLC30A9 BRD4 STOM PMPCA ACADM ETFA AKAP8L GGCX FASTKD5 MOV10 AAR2 RBM28 PABPC1 ZDHHC5 SNIP1 G3BP2 REEP6 SLC30A7 RTN4 BZW2 SLC44A2 SLC25A21 REEP5 INTS4 PSMD8 SAAL1 LARP1 RPL36 TARS2 RRP9 COQ8B FAM8A1 ATP1B1 ZC3H18 YIF1A CWC27 PABPC4 AP3B1 PMPCB BRD2 TUBGCP2 DDX21 ANO6 PITRM1 G3BP1 UPF1 TUBGCP3 GOLGA7 CSNK2A2 AASS
